Paper: PMC11519806
Source: Rummagene, which extracts columns of genes from supplementary tables. Genes are given as human symbols even where the study used another organism, and not in the table's order.

Column: thnov14p6487.nxml-Table_1-Unnamed_0
Genes (11): DKK1, EGF, FOXO1, GDF11, HGF, IL3, LECT2, NOS2, POU5F1, SOD2, TIMP1
